Paper: PMC11649567 (part 2 of 5)
Source: Rummagene, which extracts columns of genes from supplementary tables. Genes are given as human symbols even where the study used another organism, and not in the table's order.

Column: 41380_2024_2719_MOESM3_ESM.xlsx-21_AMY_Unique_Genes-SYMBOL
Genes (121): AASS, ADIRF, AIF1L, ANXA5, AQP1, ATF3, BAG3, BCL6, C1QTNF1, CADM4, CARD10, CAVIN3, CDH5, CDKN2B, CERS2, CHST6, CLDN5, CLU, COL18A1, COL4A1, COL7A1, COLGALT2, COPZ2, CRISPLD2, CRYAB, CYP27A1, DAPK3, DYSF, EIF3G, ELMO2, ELOVL1, ESPL1, EVA1C, FABP5, FKBP5, FNDC4, GADD45B, GALNT10, GFPT2, GLIPR2, GPIHBP1, GPRC5C, HAPLN2, HBEGF, HSD17B10, HSPA2, HSPB1, ICAM2, ID1, IFITM1, IFITM2, IGSF9B, ITGA5, ITPKC, JARID2, KIF13B, LHFPL6, LIPE, MAG, MAP3K6, MAPK4, MFHAS1, MOSPD3, MPZL2, MSN, MT1E, MTHFD2, MUC1, NDRG1, NES, OLIG2, OXCT2, PGGHG, PHF19, PLCD4, PLEKHA4, PLIN3, PNP, POLD4, PTCHD1, RAB34, RAMP3, RASIP1, RHBDL3, RNF122, ROM1, RPS12, RRAS, S100A10, S100A8, SAT1, SCARA3, SDC4, SDF4, SDSL, SERPINB1, SERTAD1, SLC29A2, SLC39A1, SLC3A2, SLC44A3, SLC7A2, SOD2, SOX8, STAC2, STAT3, STK40, TCN2, TFAP2A, TGFB3, TGM2, TIMP4, TMBIM1, TRPS1, TSPAN15, TUBB2B, UHRF1, VIM, WHRN, ZNF442, ZNFX1

Column: 41380_2024_2719_MOESM3_ESM.xlsx-23_NAc_Unique_Genes-SYMBOL
Genes (44): ADAMTSL4, ANXA1, ANXA2, C1orf141, C1orf54, CEBPD, CP, DTHD1, EDN1, ENPEP, EOGT, FKBP14, FKBP5, FPR1, GADD45A, GRHL3, HBA2, IL18R1, IL1R2, LAMC1, MCL1, MGAM, MT1A, NEDD4, NEDD9, PDK4, PLEKHG4B, PLIN2, PSME4, PTP4A1, RASD1, S100A12, S100A8, S100A9, SAT1, SERPINA3, SLC22A3, SLC7A2, SOCS3, SPAG17, SPAG6, TFCP2L1, TREM1, YBX3

Column: 41380_2024_2719_MOESM3_ESM.xlsx-25_PFC_Validated_Genes-Gene_Symbol
Genes (1701): AAK1, AAMDC, AAMP, AASDHPPT, AASS, ABCB9, ABCD2, ABCD3, ABCE1, ABCF2, ABCF3, ABHD12, ABHD14B, ABHD6, ABI2, ABTB2, ACAA1, ACAA2, ACAD8, ACADS, ACADVL, ACAT2, ACBD5, ACHE, ACLY, ACO1, ACO2, ACOT7, ACSL4, ACSL6, ACSS2, ACSS3, ACTR2, ACTR3, ACTR3B, ACY1, ACYP1, ACYP2, ADA, ADCK1, ADCY1, ADCY2, ADCY5, ADCY8, ADGRB2, ADGRB3, ADGRG1, ADGRL3, ADHFE1, ADIRF, ADK, ADSS1, ADSS2, AFAP1L2, AFDN, AFG3L2, AGAP1, AGAP2, AGMAT, AGPAT3, AGPAT4, AGRN, AGT, AHNAK, AIFM3, AIMP1, AK3, AKAP10, AKR1A1, AKR1B1, AKR1C3, AKR7A2, AKTIP, ALAD, ALDH16A1, ALDH1A1, ALDH1B1, ALDH1L1, ALDH2, ALDH3A2, ALDH4A1, ALDH5A1, ALDH9A1, ALDOB, ALG1, ALKBH4, ALS2, ALYREF, AMACR, AMPD3, ANAPC2, ANKRD28, ANKRD44, ANLN, ANO8, ANXA1, ANXA11, ANXA2, ANXA3, ANXA6, ANXA7, AP1B1, AP3D1, AP3M2, AP3S1, APC, APMAP, APOB, APOE, APOL2, APPL2, AQP1, AQP4, ARAP1, ARAP2, ARF4, ARFIP2, ARHGAP17, ARHGEF1, ARHGEF18, ARHGEF2, ARHGEF25, ARID1A, ARL1, ARL10, ARL15, ARL6IP5, ARMC6, ARMCX2, ARMCX3, ARPC1A, ARPC4, ARPC5, ARPP19, ARSA, ASAP1, ASAP2, ASAP3, ASPSCR1, ASRGL1, ASS1, ASTN1, ASTN2, ATAD3A, ATG3, ATIC, ATL1, ATL2, ATP1A2, ATP1B1, ATP2A2, ATP2B1, ATP6V0C, ATP6V1A, ATP6V1C1, ATP6V1D, ATP8A1, ATP8A2, ATP9A, ATXN3, AVEN, AVL9, AZGP1, B3GAT1, B3GAT3, B4GAT1, BAG3, BAIAP3, BBS2, BCAP29, BCAR1, BCAS1, BCAT1, BCL2L1, BCR, BDH2, BET1L, BGN, BICD1, BID, BIN1, BIN3, BIRC6, BKGD, BLOC1S3, BLVRA, BNIP3, BOLA1, BPNT1, BROX, BRSK2, BSDC1, BTBD17, BTBD2, BTN2A1, BZW1, C17orf75, C19orf25, C1QB, C1orf198, C2CD2, C2orf72, CA11, CA14, CA2, CA5B, CA7, CAB39, CABLES1, CABLES2, CACNA1B, CACNA2D3, CACYBP, CAD, CADM1, CADM3, CADPS, CALB2, CALM1, CALU, CAMK4, CAND1, CAND2, CAP2, CAPG, CAPN5, CAPRIN1, CAPZA2, CARM1, CARMIL1, CARMIL2, CARS1, CASKIN2, CAV1, CBFB, CC2D1A, CCDC28A, CCDC43, CCDC51, CCDC88A, CCDC9, CCDC91, CCDC92, CCK, CCNYL1, CCS, CCT2, CCT4, CCT5, CCT7, CD109, CD44, CD47, CD9, CDC42, CDC42BPB, CDC42EP1, CDC42EP4, CDC5L, CDH10, CDH18, CDH20, CDK14, CDKN1B, CDS2, CDV3, CELF2, CELSR2, CETN2, CFAP20, CFH, CHCHD4, CHDH, CHGA, CHI3L1, CHID1, CHMP2B, CHMP5, CHN1, CHN2, CHP1, CIAO2B, CIB1, CIRBP, CIT, CKAP4, CLASP2, CLEC2L, CLIP1, CLIP2, CLPP, CLSTN1, CLSTN3, CLTC, CLU, CLUH, CLVS2, CLYBL, CMAS, CMBL, CMPK1, CMPK2, CNKSR2, CNOT1, CNP, CNTNAP4, COA3, COA7, COG1, COL18A1, COL4A2, COL6A1, COL6A2, COL6A3, COMMD3, COMMD8, COMT, COPG1, COPS3, COPS4, COPS8, COQ10B, COQ9, CORO1A, CORO1B, CORO1C, CORO7, COX15, COX7C, COXFA4, CP, CPE, CPLX3, CPM, CPNE3, CPNE5, CPNE7, CPNE9, CPSF2, CPSF7, CPT1A, CPT1C, CPT2, CRABP1, CRAT, CRELD1, CRPPA, CRTC1, CRYM, CRYZL1, CS, CSNK1A1, CSNK2B, CSPG4, CST3, CSTPP1, CTDP1, CTIF, CTNNB1, CTPS1, CTR9, CTSD, CTSF, CTSZ, CUL2, CUL4B, CUL5, CUL7, CUL9, CUTA, CYB5R1, CYB5R3, CYCS, CYGB, CYP46A1, CYRIB, CYTH2, D2HGDH, DAAM1, DAB2IP, DAG1, DAGLB, DARS1, DBNDD1, DCAKD, DCLK1, DCPH1, DCPS, DCTN4, DCTPP1, DCXR, DDHD1, DDI2, DDN, DDOST, DDR1, DDX42, DECR1, DEK, DENND1A, DENND5B, DENR, DES, DHCR7, DHRS11, DHRS4, DHRS7, DHX36, DIP2A, DIP2C, DIXDC1, DKK3, DLG1, DLGAP1, DLGAP3, DLST, DMKN, DNA2, DNAJA1, DNAJA2, DNAJA4, DNAJB1, DNAJB2, DNAJC11, DNAJC6, DNAJC7, DNAJC8, DNM1, DNM1L, DNPH1, DOCK3, DPH5, DPM1, DPP3, DPP7, DPP9, DPYSL5, DRG2, DTNA, DTNB, DUSP23, DUSP26, DUSP3, DVL3, DYNC1LI1, DYNC1LI2, DYSF, EARS2, ECE1, ECH1, ECHDC1, ECI1, EDC4, EEA1, EEF1B2, EEF1E1, EFL1, EFNB3, EIF3F, EIF4A2, EIF4E, EIF4G2, EIF4G3, EIF5A2, ELAPOR2, ELAVL1, ELFN2, ELMO2, ELP2, EMC7, EMC8, EML1, EML3, ENGASE, ENOPH1, ENPP6, ENSA, ENTPD1, EPB41, EPB41L1, EPB41L2, EPB41L3, EPHA4, EPHA5, EPHB6, EPHX1, EPM2A, EPRS1, EPS15, EPS8, ERC1, ERMN, ERP29, ESD, ESYT1, ETHE1, ETNPPL, EXOC2, EXOC3, EXOC8, EXOG, EXOSC4, EXOSC6, EXOSC7, F13A1, FABP3, FABP5, FAH, FAM171A2, FAM171B, FAM50A, FAM81A, FAM91A1, FASN, FBXL15, FBXL18, FBXL8, FBXO21, FBXO3, FBXO41, FCGBP, FDPS, FDXR, FEM1B, FERRY3, FHIP1B, FIBP, FKBP3, FKBP5, FLII, FLNA, FLOT2, FMNL2, FN1, FN3KRP, FOXK1, FOXRED2, FPGT, FRRS1L, FSCN1, FTH1, FTL, FUCA2, FUS, FXR1, G3BP2, GABARAPL2, GABBR1, GABRB1, GABRB3, GAD1, GAD2, GAK, GALK1, GANAB, GAPVD1, GART, GAS2L1, GATAD2B, GBE1, GBF1, GCA, GCAT, GCDH, GCLC, GDAP1, GDI2, GET4, GFER, GFOD1, GFRA2, GGA1, GGPS1, GGT5, GGT7, GIMAP1, GIT1, GJA1, GJC2, GLDC, GLRX3, GLS2, GLTP, GLUD1, GLUL, GMDS, GMPPA, GMPPB, GMPR, GNAI2, GNAO1, GNB2, GNB3, GNG12, GNL1, GNPAT, GNPDA2, GNS, GOLGA3, GOPC, GORASP2, GOT1, GOT2, GPC1, GPCPD1, GPD1L, GPHRA, GPM6B, GPR158, GPRASP1, GPT, GPT2, GPX1, GRB10, GRHPR, GRIA1, GRIA2, GRIK5, GRIN1, GRK6, GRM1, GRM4, GRM5, GSK3B, GSN, GSPT1, GSTM2, GSTT1, GTPBP1, GTPBP10, GTPBP3, GYG1, H1-0, H1-10, H2AC21, H2AX, H2BC26, H6PD, HACD3, HACL2, HADHA, HAPLN1, HAPLN2, HAPLN4, HARS2, HBA1, HBB, HBS1L, HCCS, HCFC1, HCN4, HDAC11, HDAC5, HDDC3, HDHD2, HDHD3, HEBP2, HECW1, HECW2, HEPACAM, HEXB, HGS, HIF1AN, HIKESHI, HK1, HLA-E, HMGB1, HMGB2, HMGCS1, HMOX2, HNMT, HNRNPA3, HNRNPDL, HNRNPH1, HNRNPH2, HNRNPK, HNRNPUL1, HOMER1, HOMER2, HOMER3, HP1BP3, HPS6, HRAS, HS1BP3, HSD17B4, HSDL2, HSPA14, HSPA4, HSPA4L, HSPA6, HSPA8, HSPB1, HSPG2, HSPH1, HTT, HYCC2, HYOU1, IBA57, ICA1, ICAM1, ICAM5, IDH2, IDH3A, IFI16, IFIT2, IGBP1, IGF1R, IGF2R, IGSF1, IGSF21, IGSF8, IGSF9B, IKBKG, ILF2, INF2, INPP5A, INPP5E, INPP5K, INSR, IP6K1, IPO5, IPO7, IPO9, IRAG1, IRAK1, IRF2BPL, IRGQ, IRS2, ISCA1, ISLR, ISOC1, ITGA2, ITGA6, ITGAM, ITGB4, ITM2C, ITSN1, JPH1, JPH4, KATNAL1, KBTBD2, KCMF1, KCNA1, KCNC3, KCND2, KCND3, KCNJ10, KCNQ2, KCTD1, KCTD10, KCTD6, KHDRBS2, KIAA0930, KIAA1671, KIF1B, KIF21A, KIF21B, KIF2A, KIF3A, KIFAP3, KIFC2, KLK6, KPNA4, KPNA5, KPNA6, KPNB1, KRT10, KRT17, KRT19, KRT222, KSR1, KYAT3, LAMA5, LAMC1, LANCL1, LANCL3, LARP6, LCP1, LDB3, LDHA, LDHB, LDHD, LEMD2, LETMD1, LGALS1, LGALS3, LGALSL, LGI1, LGI3, LGI4, LIG3, LIMCH1, LIMS1, LLGL2, LMAN2, LMCD1, LMNA, LMNB1, LMNB2, LMO7, LMTK1, LRFN2, LRFN3, LRFN4, LRIG1, LRP1, LRP2, LRP4, LRPAP1, LRPPRC, LRRC1, LRRC40, LRRC7, LRRC8A, LRRC8B, LSM14B, LTA4H, LYPLA1, LYPLAL1, LYRM9, LYSMD2, LZTFL1, LZTS3, MACROH2A1, MAD1L1, MAG, MAGED2, MAOA, MAOB, MAP1S, MAP2K4, MAP3K4, MAP4K2, MAP4K4, MAP6D1, MAP7, MAP7D2, MAPK1, MAPK3, MAPKAPK2, MAPT, MARCKSL1, MARK4, MAST1, MBLAC1, MBLAC2, MBOAT2, MBP, MCCC2, MCF2L, MDH1, ME1, ME3, MECR, MEMO1, MFF, MFN2, MGST3, MICAL3, MIGA1, MIPEP, MLC1, MLIP, MLST8, MMP17, MMRN2, MOB2, MOCS1, MOCS3, MOGS, MOSPD2, MOXD1, MPDZ, MPG, MPI, MPP1, MPST, MRAS, MRI1, MRPL2, MRPL40, MRPL53, MRPL55, MRPS23, MSI2, MSN, MTA2, MTCH1, MTCL2, MTDH, MTHFD1L, MTM1, MTMR1, MTMR10, MTMR12, MTMR6, MTMR7, MTX1, MVB12B, MX1, MYH9, MYO1B, MYO1D, MYO1E, MYO5A, MYRIP, N4BP1, NAA25, NACAD, NAMPT, NAP1L1, NARS2, NCALD, NCAN, NCDN, NCEH1, NCK1, NCKIPSD, NCLN, NCS1, NDRG1, NDUFA12, NDUFA13, NDUFA3, NDUFA5, NDUFA9, NDUFAF2, NDUFB5, NDUFC2, NDUFS4, NDUFS7, NDUFV2, NDUFV3, NECAB1, NECAP2, NECTIN2, NEDD4L, NEFH, NEK9, NF1, NFASC, NFS1, NFXL1, NHERF1, NHERF2, NIBAN2, NID1, NIF3L1, NIPSNAP3B, NISCH, NLGN2, NLN, NLRX1, NME3, NOL3, NOL6, NONO, NPEPL1, NPEPPS, NPTX1, NPTXR, NPY, NQO2, NRBP2, NRXN3, NSF, NSFL1C, NT5DC1, NT5DC3, NTNG2, NTPCR, NTRK2, NTRK3, NUAK1, NUBP2, NUDC, NUDCD2, NUDT12, NUDT16, NUDT18, NUDT19, NUDT21, NUDT3, NUP155, NUP210, NUP43, NUP88, NXF1, OAS3, OGA, OGDH, OGDHL, OLA1, OMG, OPA3, OPHN1, OPTN, OS9, OSBP2, OSBPL1A, OSBPL3, OSTF1, OXR1, P2RY12, P4HB, PAAF1, PABPC4, PACS1, PACS2, PACSIN1, PADI2, PAFAH1B1, PAFAH1B2, PAFAH1B3, PALM3, PAPLN, PARP1, PARP12, PARVA, PBXIP1, PC, PCBD1, PCBP1, PCBP4, PCDH1, PCDH17, PCDH19, PCDHGC3, PCDHGC5, PCK2, PCMT1, PCNP, PCNT, PCP4, PCP4L1, PCYOX1L, PCYT1A, PCYT2, PDCD5, PDCD6, PDCD6IP, PDE12, PDE1B, PDE1C, PDE4DIP, PDE6D, PDGFRB, PDIA2, PDIA4, PDK1, PDLIM3, PDLIM4, PDPR, PDXK, PDXP, PDZD2, PDZD8, PECAM1, PEPD, PEX3, PFDN1, PFDN2, PFDN4, PFDN6, PFKP, PGBD5, PGK1, PGM2, PGM2L1, PGS1, PHB1, PHGDH, PHKG2, PHLDB1, PHYHIPL, PI16, PI4KA, PI4KB, PICALM, PIGS, PIK3C3, PIP4K2C, PIP5K1C, PIR, PISD, PITPNM3, PITRM1, PKN1, PKP1, PKP4, PLA2G4C, PLA2G6, PLAA, PLBD2, PLCB1, PLCD1, PLCD3, PLCL1, PLCL2, PLEC, PLEKHA1, PLEKHA5, PLP1, PLPP3, PLTP, PLXDC2, PLXNA1, PLXNB2, PLXNC1, PMM1, PMP2, PMPCB, PMVK, PNCK, PNKD, PNMA6A, PNPLA6, PNPO, POLR2A, POLRMT, POMGNT2, PPA1, PPA2, PPFIA3, PPFIA4, PPIB, PPID, PPIH, PPIL1, PPIP5K1, PPIP5K2, PPM1A, PPM1E, PPM1G, PPM1H, PPM1J, PPM1K, PPP1CA, PPP1CB, PPP1R12C, PPP1R1B, PPP1R21, PPP1R3E, PPP1R7, PPP1R9A, PPP1R9B, PPP2CA, PPP2R2C, PPP2R5A, PPP2R5E, PPP3CA, PPP4R4, PPP6C, PRAF2, PRCP, PRELP, PREPL, PREX1, PRKAA1, PRKACB, PRKAR1A, PRKAR2A, PRKCA, PRKCB, PRKCD, PRKRA, PRMT1, PRNP, PRODH, PRPF40A, PRPF6, PRPF8, PRPS2, PRPSAP1, PRRT1, PRRT2, PRRT3, PRX, PSAT1, PSD, PSIP1, PSMA2, PSMA4, PSMA5, PSMC4, PSMC5, PSMD10, PSMD2, PSMD3, PSMD4, PSMD9, PSME2, PSPH, PTBP2, PTGDS, PTGES3, PTGR2, PTGR3, PTPDC1, PTPMT1, PTPN1, PTPN2, PTPN5, PTPN9, PTPRA, PTPRJ, PTPRT, PTPRU, PTPRZ1, PTRHD1, PURB, PVALB, PXK, PXN, PYGB, PYGL, QPCTL, QSOX1, R3HCC1, RAB1A, RAB23, RAB27B, RAB2A, RAB31, RAB36, RAB3C, RAB3GAP2, RAB4A, RAB5B, RAB6A, RABGGTA, RABL6, RAC3, RAD21, RAE1, RALA, RALB, RANBP1, RANGAP1, RAP1A, RAP1GDS1, RAP2B, RAPGEF1, RAPH1, RASIP1, RBBP4, RBBP9, RBM10, RBP1, RBSN, RCSD1, RDH11, RDH13, REEP1, REEP5, RENBP, REPS1, REPS2, RERE, RFTN1, RGN, RGS12, RGS14, RGS6, RGS7, RHBDD2, RHEB, RHOA, RHOT2, RIMOC1, RIMS2, RIMS3, RIN1, RLBP1, RMDN1, RMDN3, RNF123, RNF170, RNF214, RNF40, RNPEP, RPA2, RPA3, RPAP1, RPL13A, RPL15, RPL18, RPL3, RPL35, RPL5, RPL8, RPN2, RPRD1B, RPS10, RPS19, RPS2, RPS20, RPS21, RPS3, RPS5, RPS6KA2, RPS7, RPS8, RPSA, RPTOR, RRAS2, RRBP1, RSU1, RTKN, RTN2, RTN3, RTN4, RTN4RL2, RUNDC1, RUNDC3A, RWDD1, RYR2, S100A16, S100A4, S100A6, S100A8, S100A9, S100B, SACM1L, SACS, SAMD14, SARDH, SARM1, SARS2, SART1, SART3, SATB2, SBF1, SBF2, SCAMP1, SCFD2, SCG3, SCIN, SCLY, SCN2A, SCN8A, SDC4, SDF4, SDHA, SDK2, SEC23B, SEC23IP, SEC24C, SEC63, SEH1L, SEMA4C, SEMA4D, SERAC1, SERBP1, SERPINA1, SERPINA3, SERPINB1, SERPINB9, SERPINF1, SERPING1, SERPINH1, SETD3, SETD7, SF1, SF3B1, SF3B6, SGIP1, SGSH, SGSM3, SGTB, SH2D5, SH3PXD2A, SH3RF1, SHC3, SHMT2, SHOC2, SHROOM1, SHTN1, SIRPA, SIRT3, SKIC3, SKIC8, SLC13A5, SLC16A1, SLC1A3, SLC1A4, SLC20A2, SLC22A23, SLC24A2, SLC25A1, SLC25A12, SLC25A18, SLC25A20, SLC25A22, SLC25A23, SLC25A25, SLC25A3, SLC25A4, SLC2A1, SLC2A13, SLC30A3, SLC32A1, SLC39A10, SLC39A7, SLC44A2, SLC6A8, SLC6A9, SLC7A11, SLC7A3, SLC8A2, SLIT1, SLITRK4, SLITRK5, SMAP1, SMARCC2, SMCR8, SMG6, SMG7, SMIM13, SMOC1, SNAP25, SNAP47, SNCA, SND1, SNRK, SNRNP200, SNRPA, SNRPA1, SNRPD3, SNTB2, SNX14, SNX18, SNX3, SNX30, SNX5, SOD1, SOD2, SOD3, SORCS2, SORCS3, SORT1, SPARCL1, SPATA2, SPATA20, SPECC1, SPG7, SPHK2, SPON1, SPR, SPTAN1, SPTBN2, SPTBN4, SPTLC2, SRA1, SRC, SRP54, SRP68, SRPRA, SRRM2, SRSF11, SRSF5, SRSF6, SRSF9, SSB, SSH3, SST, STAG1, STAM, STAMBP, STARD7, STAT5B, STIP1, STK39, STMN1, STMN2, STOM, STOX2, STRAP, STRIP1, STRN, STX18, STX1A, STX1B, STX2, STXBP3, STXBP5, SUGT1, SUN2, SUPT5H, SUPV3L1, SYMPK, SYNCRIP, SYNE1, SYNE2, SYNGR2, SYNJ1, SYNM, SYT12, SYT17, SYT2, TALDO1, TAP2, TAPBP, TAPT1, TBC1D24, TBC1D4, TBC1D8B, TBCD, TBCE, TBR1, TCAF1, TCEAL7, TCF25, TDRKH, TECPR1, TELO2, TERF2IP, TESC, TFG, TFRC, TGFB1I1, TGFBI, TGFBR3, TGM2, THBS1, THEM6, THNSL1, THNSL2, THOC3, TIAM1, TIGAR, TIMM13, TIMM50, TINAGL1, TIPE1, TIPRL, TK2, TM9SF4, TMCC3, TMED7, TMEM109, TMEM11, TMEM119, TMEM132A, TMEM151A, TMEM192, TMEM245, TMEM41A, TMEM65, TMEM68, TMEM70, TMEM9, TMEM94, TMOD1, TMOD2, TMPO, TMPPE, TMT1A, TMX3, TNC, TNFAIP2, TNPO2, TNPO3, TNR, TNS3, TNXB, TOMM70, TPBG, TPD52, TPM1, TPP1, TPP2, TPT1, TRAF6, TRAP1, TRAPPC2B, TRAPPC8, TRAPPC9, TRIM2, TRIM25, TRIM47, TRIO, TRIP12, TRNT1, TRPM3, TRUB1, TSC2, TSC22D3, TSC22D4, TSLIG3A, TSLIG3C, TSN, TSPYL4, TTC19, TTC21B, TTC39C, TTC7B, TTC9C, TTLL12, TTYH1, TTYH3, TUBA8, TUBB4A, TUBB6, TUBG2, TUFM, TWF1, TXN, TXNDC9, TXNL1, TXNRD2, TYMP, TYRO3, UBA2, UBA3, UBA6, UBE2D2, UBE2D3, UBE2F, UBE2L3, UBE2N, UBE2V2, UBE3B, UBQLN1, UBR1, UBR4, UCKL1, UGT8, UMPS, UNC13A, UNC45A, UPF1, UPF2, UQCRQ, USE1, USO1, USP11, USP46, USP47, USP54, USP8, VAPA, VASN, VAT1, VAT1L, VCAN, VCL, VDAC2, VPS13D, VPS26B, VPS29, VPS33A, VPS33B, VPS35, VPS37A, VPS37B, VPS37C, VPS39, VPS41, VPS45, VPS4A, VPS4B, VPS50, VPS52, VSTM2B, VTA1, VTI1A, VTN, VWA1, VWF, WASF2, WDFY1, WDR26, WDR35, WDR37, WDR41, WDR47, WDR7, WDR81, WFS1, WIPF1, WIPI2, WSB2, XIAP, XPO1, XPO7, XRCC6, YME1L1, YWHAQ, ZC3H15, ZC3H18, ZDHHC14, ZDHHC20, ZFAND2B, ZFYVE19, ZFYVE21, ZMPSTE24, ZNF598, ZNF638, ZRANB2, ZSCAN18

Column: 41380_2024_2719_MOESM3_ESM.xlsx-27_AMY_Validated_Genes-Gene_Symbol
Genes (441): AAK1, ABCD3, ABCE1, ABCG2, ABHD17C, ACAT2, ACBD3, ACO1, ACOT13, ACOX1, ACP1, ACSL4, ACSL6, ACTR2, ACYP1, ADAM23, ADD3, ADIRF, AGL, AGPS, AIFM1, ALDH1A1, ALS2, ANXA6, AP2S1, AP3B2, AP3M2, API5, APMAP, ARFGEF3, ARHGAP5, ARHGDIB, ARHGEF9, ARL1, ARL8B, ARMC10, ARMC8, ARPC1A, ARPC5, ARPP19, ATG2B, ATL1, ATP2B3, ATP6V1B2, ATP6V1D, ATP6V1G1, ATP9A, BAG3, BAG5, BCKDK, BLMH, BLVRB, BMPR2, BPNT1, BTBD1, BTBD17, BUB3, BZW1, C1orf198, CA8, CACYBP, CAMKK2, CAPZA2, CCDC91, CCDC92, CCP110, CCT4, CCT6A, CEP41, CHMP1B, CHMP7, CHN1, CHN2, CIAPIN1, CKAP5, CLCN6, CLU, CMPK1, CNDP2, CNR1, CNTNAP4, COG6, COL18A1, COPG2, COPS8, CPD, CPEB4, CPNE8, CPSF6, CRBN, CRYM, CSNK2A1, CTNNA2, CTPS1, CTTNBP2, CUL5, CUTC, CYCS, CYTH3, DAGLA, DCAF1, DCLK1, DCX, DDOST, DDX1, DDX3X, DDX46, DHX9, DNAJA1, DNAJB6, DNAJC13, DNAJC19, DNM3, DPH5, DPYSL4, DSP, DTNA, DYNC1I1, DYNC1I2, EEF1E1, EFL1, EIF2AK2, EIF3E, ELAVL1, ELP3, EMC1, ENO3, ENTPD1, EPB41L4B, EPM2AIP1, ERC2, ERLIN2, ETFDH, EXOC2, FAM120C, FARS2, FASN, FBXO3, FBXW11, FERRY3, FGF12, FLOT2, FRYL, G3BP2, GABARAPL2, GABBR2, GABRA1, GABRB3, GAD2, GALT, GDI2, GFPT1, GGA1, GGCT, GGPS1, GID8, GJA1, GLMN, GLRX3, GLTP, GPSM1, GPT, GRIA1, GRIA3, GRM2, GTPBP3, GUF1, HAPLN1, HAPLN2, HARS2, HDDC2, HDGF, HDHD2, HEATR5B, HECW2, HHATL, HK2, HMGN2, HNRNPUL2, HPCAL1, HPRT1, HSP90AA1, HSPA13, HSPB1, HSPB6, IDI1, IGBP1, IMPA1, IPO5, IREB2, ISOC1, ITCH, ITIH5, ITPKB, JAKMIP3, KCNA1, KCNAB1, KCND2, KCTD6, KIAA1549L, KLHL22, KPNA4, KRT222, KYAT3, LAMTOR3, LANCL2, LGI1, LNPK, LONRF2, LPCAT1, LRRC40, LRRC57, LSM1, LSM8, LUC7L3, LYPLAL1, LZTFL1, MAP2K1, MAP4K2, MAPK9, MARCKSL1, MAT2B, MBOAT7, MCU, ME2, METAP1, MFSD6, MICU1, MIGA1, MOCS2, MOXD1, MRM3, MRPS22, MRPS9, MTAP, MTMR12, MTMR14, MTOR, MYADM, NAA15, NAA25, NAA30, NAPEPLD, NCEH1, NCK2, NCOA7, NDRG1, NDUFA12, NDUFC2, NDUFV2, NF1, NGEF, NKIRAS1, NLGN3, NLN, NME3, NMT1, NOP56, NOTCH1, NPDC1, NQO1, NSDHL, NUCLEOLIN, NUDT21, OAT, OLFM1, OSBPL10, OXR1, P4HTM, PAK3, PAK5, PARP1, PCDHAC2, PCMT1, PCYOX1, PDCD6IP, PDK3, PFAS, PFDN4, PGRMC1, PHKB, PHLPP2, PIEZO1, PIK3R1, PKN2, PLCB1, PLEKHA6, PLPBP, POLR1C, PPAT, PPFIA2, PPP2R5E, PPP3CA, PPP3R1, PREP, PRKAA1, PRKAG1, PRKAG2, PRKAR1A, PRPF40A, PRPS1, PRRT2, PRUNE1, PSMA6, PSMC6, PSMD12, PSMD14, PSMD6, PSMD8, PTGR1, PTGR2, RAB18, RAB35, RAB3GAP1, RAD50, RAP2A, RASA1, RBM12, RDH11, RDX, REEP1, REPS2, REXO2, RFTN1, RFTN2, RGS7, RIMS3, RMND1, RNF214, RPA1, RPRD1A, RRAGA, RRM2B, RTCA, RTN4IP1, S100A6, SAP18, SCG3, SDCBP, SEC23IP, SERAC1, SF3B3, SF3B6, SGIP1, SHANK2, SHOC2, SHPK, SLC25A27, SLC25A36, SLC30A3, SLC4A7, SLC4A8, SLC8A3, SLIRP, SLITRK5, SMAD3, SMAP1, SMARCA2, SMG1, SMPD3, SNAP25, SNAP91, SORD, SPAST, SRGAP2, SRP14, SRP72, SRPRB, SRR, SRSF1, SRSF10, SRSF6, SRSF7, SST, STAU1, STK24, STK38L, STK4, STMN1, STX16, STXBP1, STXBP5, SUB1, SUGP2, SULT4A1, SUMF2, SYT1, TAPT1, TEX2, TFRC, TIAM2, TIMM8A, TIPE1, TM9SF2, TMEM126A, TMEM205, TMLHE, TMX4, TOMM40L, TOP2B, TP53RK, TRA2B, TRAPPC6B, TRIM32, TRIM47, TRMT10C, TSC1, TSLIG3A, TSNAX, TTC1, TTPAL, TXN, TXNRD1, UBE2D3, UBE2V2, UBE3A, UFM1, UGGT1, UPRT, USP15, USP8, VCPIP1, VPS13D, VPS16, VPS26A, VSNL1, WASHC5, WDFY1, WDR41, WDR44, WDR47, WDR54, WDR7, WDR77, XPNPEP1, XPNPEP3, XPOT, XRN2, ZC3H15, ZDHHC17, ZPR1

Column: 41380_2024_2719_MOESM3_ESM.xlsx-29_NAc_Validated_Genes-Gene_Symbol
Genes (16): AKR1C3, ANXA2, ANXA3, CHI3L1, HSPB8, ITGA1, LAMC1, MAOA, PNPLA8, SERPINA3, SERPING1, SLC25A25, SPARCL1, STOM, TRIM25, VWF

Column: 41380_2024_2719_MOESM5_ESM.xlsx-2_MA_sigOnly-gene
Genes (1171): ABCA3, ABCA7, ABCB7, ABCC10, ABCC8, ABCE1, ABHD10, ABHD13, ABLIM3, ACACB, ACADM, ACAP3, ACIN1, ACKR1, ACOT13, ACTR6, ADAM11, ADAM15, ADAP1, ADCY4, ADGRD1, ADGRE5, ADGRG1, ADO, ADPGK, AFAP1, AFP, AGAP2, AGGF1, AGRN, AIDA, AIG1, AKAP7, AKAP8, AKNA, ALAS1, ALDH3A1, ALG2, AMD1, AMIGO2, AMN1, AMT, ANAPC2, ANKRD29, ANKRD34B, ANKRD34C, ANKRD37, ANKRD55, ANKZF1, ANLN, ANO4, ANXA7, AP3B2, AP5S1, APH1A, APLP1, APOLD1, APOO, ARAF, ARF4, ARFGAP1, ARFGEF1, ARHGAP33, ARHGEF1, ARHGEF10L, ARHGEF4, ARL13B, ARL2BP, ARL8B, ARL9, ARMCX2, ARMCX3, ARSJ, ARV1, ASB1, ASCL1, ASF1A, ASIC3, ASNSD1, ASTE1, ASXL1, ATG3, ATG4C, ATL1, ATOSB, ATP13A1, ATP2C1, ATP6V1A, ATP8B2, ATPAF1, ATXN7L3, AUH, AURKA, AXIN2, AZIN1, B3GALNT1, B3GALT2, B3GAT2, B3GNT6, B4GALT2, BACE2, BAHCC1, BBS10, BBS7, BBS9, BCHE, BCL2, BEND5, BEND6, BET1, BHLHE40, BLZF1, BMI1, BMP2, BMPER, BMPR1A, BNIP3, BRD4, BRIX1, BRSK1, BSN, BTBD1, BZW2, C1D, C1GALT1C1, C1S, C2CD2L, C3, CA2, CABIN1, CABLES1, CACNA1D, CACNA1G, CACNA1H, CACNA1I, CACNB3, CACYBP, CAD, CADPS2, CALU, CAMTA2, CAND1, CAND2, CAPN5, CAPRIN1, CAPZA1, CASC3, CATSPERG, CBX6, CBX7, CCDC43, CCDC80, CCL25, CCNB1, CCNDBP1, CCNH, CCNJL, CCT2, CCT3, CCT4, CCT5, CCT6A, CD151, CDADC1, CDAN1, CDC37L1, CDCA4, CDH10, CDH20, CDK16, CDK5R2, CDKN1B, CEBPZ, CEL, CELSR2, CELSR3, CENATAC, CEP170, CEP76, CEPT1, CERS5, CFL2, CHAC2, CHAD, CHCHD1, CHCHD2, CHD3, CHD5, CHKA, CHMP5, CHN2, CHORDC1, CHRD, CHRM2, CHRNA2, CHST2, CIART, CIC, CISD2, CITED2, CLCN2, CLCN7, CLINT1, CLIP1, CLIP2, CLK1, CLMP, CMAS, CNGA3, CNIH2, CNIH4, COG2, COG6, COL16A1, COL23A1, COL4A2, COL5A1, COMMD10, COMMD2, COMMD8, COPB1, COPB2, COPS3, COPS4, COPS5, COQ3, CORO6, CORO7, CPNE5, CPOX, CPSF1, CPSF7, CRBN, CRH, CRHBP, CRK, CRNKL1, CRY1, CRYZ, CSMD2, CTDSPL, CTR9, CTSL, CTTNBP2, CTU2, CUL3, CUL5, CXXC1, CYGB, DAB2IP, DAZAP1, DBN1, DBNDD1, DCAF5, DCLK2, DCLK3, DCTN6, DCUN1D4, DDX1, DDX3Y, DDX59, DES, DGAT1, DGKZ, DHRS11, DHX15, DIRAS2, DISP3, DKK1, DLGAP2, DMPK, DMWD, DNAJA1, DNAJB1, DNAJB2, DNAJB4, DNAJC28, DNM2, DOK5, DPF1, DPH3, DPP7, DPYS, DRC4, DRD1, DSG2, DTX3, DUSP1, DUSP14, DUSP4, DUSP5, DUSP6, DUSP8, DUSP9, DYDC2, DYNC1LI1, DYNLL1, DYSF, E2F1, ECE1, ECHDC3, ECT2, EED, EEIG2, EGLN3, EHMT1, EIF1B, EIF2AK3, EIF2B2, EIF2S3, EIF4A3, EIF5A2, ELAVL2, ELP4, ENPP2, ENPP4, ENPP5, EPS15, ERBB2, ERGIC2, ERLEC1, ERMAP, ERP44, ERRFI1, ETS2, ETV1, ETV5, EXD3, EXOC3L4, EYA4, EZH2, F3, FADS2, FAM107B, FAM174A, FAM180B, FAM193A, FAM234A, FAM53A, FAM8A1, FAR2, FASN, FASTKD5, FBRSL1, FBXL16, FBXL3, FBXO25, FBXO28, FBXO33, FBXO41, FBXW5, FCRL3, FGF10, FGFR1OP2, FGFR3, FH, FHL2, FHL3, FITM2, FLNA, FLRT3, FMNL3, FNBP4, FOXM1, FREM1, FRMD5, FRMPD2, FRS3, FUCA1, FURIN, FXR1, GABRA1, GABRG2, GAD2, GAL3ST2, GALK2, GALNS, GAREM1, GCC2, GDAP1, GDF1, GDI2, GEM, GFM1, GGH, GHITM, GIN1, GIT1, GJD2, GLCCI1, GLMN, GLRB, GLRX2, GLRX3, GMEB2, GNAI1, GNB3, GNPAT, GNPDA2, GOLGA1, GOLM1, GOLPH3L, GON4L, GORAB, GORASP1, GOT1, GOT2, GPATCH11, GPBP1L1, GPN3, GPR180, GPR19, GPR22, GPR3, GPRIN1, GRIK5, GRINA, GRM8, GSG1L, GSPT2, GTF2A1, GTF2B, GTF2IRD1, GTPBP3, HACE1, HADH, HBP1, HCRTR2, HECTD3, HELZ, HERC3, HIBADH, HNRNPUL1, HPRT1, HS3ST1, HS3ST5, HSD11B1L, HSP90AA1, HSP90B1, HSPA13, HSPA4, HSPA4L, HSPA5, HSPA8, HSPD1, HSPH1, HTR1E, HTR2B, HTR2C, IDH3A, IER3, IFFO2, IFIT5, IFT81, IGDCC4, IGF2R, IGSF9B, IL1RAPL2, IMMT, ING1, ING5, INO80, INPP4B, INPPL1, INSIG2, INTS12, INTS3, INTS7, IPCEF1, IPO11, IPO7, IQSEC2, ITFG2, ITGB5, IWS1, JAG2, JARID2, JKAMP, JMJD8, JPH4, KBTBD2, KCNA4, KCNAB1, KCNH3, KCNH4, KCNJ1, KCNJ4, KCNK2, KCNMB2, KCNS3, KCNV1, KCTD13, KDM3A, KDM4B, KDM5D, KGD4, KIF21A, KIF21B, KIF7, KIFAP3, KIFC2, KIN, KLF10, KLHDC8B, KLHL14, KLHL9, KLKB1, KPNA5, KRT222, KY, L1CAM, LACTB2, LAMB2, LAMP2, LANCL1, LARP1, LAS1L, LEMD2, LENG8, LEPROTL1, LGALS8, LGI1, LGI2, LGI4, LIG4, LIME1, LIMK2, LIMS2, LIPA, LIPC, LLGL1, LMBRD1, LMF2, LMTK3, LNX2, LRFN4, LRP1, LRPPRC, LRRC40, LRRC47, LRRC49, LRRC56, LSM6, LTBP4, LYAR, LYPLA1, LYSMD2, LZIC, MAD2L1, MAMSTR, MAN2C1, MANF, MAP2K4, MAP3K13, MAP3K3, MAPK12, MARK2, MARS2, MAST1, MATCAP2, MBD6, MCF2, MDFIC, MDH1, ME2, MED4, MED7, MEIS3, MEST, METTL18, MEX3C, MFAP1, MFAP3L, MGAT3, MICAL3, MICALL2, MIS12, MIX23, MKNK1, MLXIPL, MMAA, MMADHC, MNAT1, MNS1, MORC3, MORF4L1, MORF4L2, MOSPD2, MRPL13, MRPL15, MRPL18, MRPL21, MRPL32, MRPL39, MRPL42, MRPL47, MRPL50, MRPS22, MRPS30, MSH2, MSH6, MST1R, MTA1, MTERF1, MTHFR, MTO1, MTX2, MYCL, MYH9, MYL9, MYO18A, MYO9A, MYO9B, NACAD, NANP, NAP1L2, NAPG, NARS2, NAV2, NCAN, NCBP1, NCEH1, NDFIP2, NDUFB5, NECAB1, NECAB2, NEFM, NEMF, NES, NETO1, NEURL4, NEUROD2, NEUROD6, NFE2L2, NHSL3, NINL, NISCH, NMD3, NME7, NOC4L, NOCT, NOD1, NOL11, NOXA1, NPAS4, NPEPL1, NPHP4, NPPC, NPTXR, NPY5R, NR1D2, NR3C1, NR4A2, NSF, NT5DC1, NTAQ1, NUB1, NUBPL, NUCB2, NUDCD1, NUDT5, NUMB, NXPE3, NXPH1, NXPH3, NXT1, NYNRIN, OCIAD1, OCIAD2, OGG1, OLFM3, OPN3, OPRL1, OSBPL3, OSTC, OSTM1, OTOF, OTUD6B, OXR1, OXSM, P2RX5, P4HA1, PABPC1, PACSIN1, PAFAH1B2, PAIP1, PALM, PANK1, PAPOLG, PBX4, PCBP4, PCDHB10, PCMT1, PCNA, PCNP, PCP4, PCSK1, PDCD10, PDCL, PDE12, PDE1C, PDGFRB, PDIA6, PDP1, PDS5A, PDZD4, PER2, PEX11A, PEX12, PEX3, PFDN1, PFDN4, PFKL, PGAP2, PGBD1, PGK1, PGM1, PHAX, PHF5A, PHF6, PHLDA1, PHLDB1, PHOSPHO2, PHYHIP, PHYHIPL, PICALM, PIGC, PIGF, PIGP, PIGZ, PIK3CB, PIP5K1B, PJA2, PKN1, PLA2G15, PLA2G4B, PLB1, PLCB2, PLCD3, PLCD4, PLCL2, PLEKHA5, PLEKHG2, PLEKHG5, PLEKHO1, PLRG1, PLTP, PLXNB2, PLXND1, PMS1, PNMA5, PNPLA6, PNPLA7, PNPLA8, POFUT3, POLB, POLR1F, POLR2A, POLR2B, POLR3D, POPDC3, POT1, PPA2, PPFIA4, PPID, PPIL1, PPP1R10, PPP1R15A, PPP1R16A, PPP1R3F, PPP2R3C, PPP2R5C, PPT1, PRICKLE1, PRKAB1, PRKACB, PRPF40B, PRPS2, PRR16, PRR36, PRSS21, PSMA5, PSMA6, PSMC2, PSMD12, PSMD14, PTAR1, PTGES3, PTGS1, PTP4A3, PTPN23, PUM3, PURA, PWP2, PXDN, RAB10, RAB11FIP4, RAB23, RAB2B, RAB36, RAB3B, RAB3IL1, RAB4A, RAB5A, RAB6A, RAB8B, RAB9A, RAD23B, RAD51C, RAD54B, RAD9A, RAP1A, RAP1GDS1, RASA1, RASAL1, RASGEF1A, RASGEF1C, RB1, RB1CC1, RBCK1, RBM12B, RBM18, RCAN2, RCBTB1, RCE1, RCHY1, REEP3, RET, REXO4, RFT1, RGS4, RHBDF2, RHEBL1, RHOT1, RHOT2, RIC3, RIN1, RND3, RNF111, RNF128, RNF14, RNF146, RNF44, RNF6, RNLS, ROPN1L, RORB, RPA3, RPGRIP1L, RPL37A, RPS26, RPS6KA3, RPS6KL1, RPUSD1, RRAD, RRP1, RRP9, RSPH1, RTN4, RXFP1, RYR1, SAAL1, SAMHD1, SARS2, SBDS, SCAP, SCFD1, SCG2, SCG3, SCN5A, SCRIB, SCRN3, SDCBP, SDF2, SDHAF2, SDHD, SEC14L5, SEC16A, SEC22B, SEC23A, SEC23B, SEC31B, SEMA3B, SEMA4A, SEMA4B, SEMA6B, SENP8, SETDB1, SGMS1, SGSM2, SH2D3C, SH3BP2, SHANK1, SHANK3, SHC4, SHISA7, SHKBP1, SIN3B, SIRAL1, SLC12A7, SLC13A5, SLC1A6, SLC20A1, SLC22A5, SLC24A2, SLC25A14, SLC25A22, SLC25A29, SLC25A34, SLC26A11, SLC27A1, SLC29A4, SLC30A3, SLC35G2, SLC37A2, SLC38A2, SLC4A3, SLC6A6, SLC7A10, SLC7A4, SLC9A1, SLC9A5, SLC9A8, SLF2, SMAP1, SMIM43, SMN1, SMNDC1, SMUG1, SMYD1, SMYD2, SNAP25, SNAPC1, SNAPIN, SNIP1, SNRNP70, SNRPC, SNTA1, SNX10, SNX12, SNX16, SNX2, SNX32, SOCS5, SOX8, SP7, SPARCL1, SPCS3, SPEG, SPRED2, SPRY2, SPRY3, SPRY4, SPRYD3, SREBF2, SSH2, SSTR2, ST13, ST18, ST3GAL6, STAM, STAMBPL1, STARD13, STARD3NL, STARD9, STK36, STRN, STRN4, STX7, STXBP2, SUCLA2, SUFU, SUPT5H, SYAP1, SYNGAP1, SYNPO2L, TAF12, TAF1B, TAF2, TAF7, TAGLN, TANK, TARBP1, TATDN2, TAX1BP1, TBC1D20, TBC1D25, TBC1D2B, TBCC, TBPL1, TCEAL7, TCF12, TCIRG1, TCP1, TDRD7, TESK1, TFG, THAP1, THAP10, THAP2, THAP5, THBS3, THEMIS, THOP1, TIGD2, TIMM17A, TIMM8A, TIPARP, TM9SF1, TMEFF2, TMEM11, TMEM126A, TMEM126B, TMEM135, TMEM184C, TMEM196, TMEM218, TMEM229A, TMEM33, TMEM39B, TMEM44, TMEM59, TMEM59L, TMEM60, TMEM63B, TMEM70, TMEM80, TMPO, TNFAIP6, TNFRSF6B, TOP1, TOP2B, TOPORS, TP53I11, TPM2, TPRKB, TRAF7, TRHDE, TRIAP1, TRIB1, TRIB2, TRIM11, TRIM23, TRIM32, TRIM36, TRIM41, TRIM59, TRIM63, TRIM9, TRIOBP, TRMT11, TRMT5, TRPA1, TSC2, TSFM, TSLIG3A, TSLIG3B, TSPYL2, TTC27, TTC9B, TTC9C, TUBD1, TUBGCP6, TWF2, TXLNB, TXNDC11, TYK2, UAP1L1, UBA2, UBE2D1, UBE2E1, UBE2N, UBE3A, UBQLN1, UBR4, UBR5, UBXN6, UGDH, UGP2, UGT8, UNK, USO1, USP22, USP36, USP43, USP8, USPL1, UXT, VANGL2, VARS2, VASN, VCF2, VDAC2, VEGFA, VIP, VPS29, VPS35, VPS37B, VPS41, VSTM2L, VTA1, VWC2, VWC2L, VWCE, WBP4, WDR12, WDR13, WDR44, WDR62, WDR76, WDR81, WDR86, WFIKKN1, WNT5A, WRAP53, WRN, WTAP, XBP1, XPA, XPO1, XRCC5, YEATS4, YIPF4, YME1L1, ZBED8, ZBTB11, ZBTB22, ZBTB33, ZBTB7C, ZC3H14, ZDHHC15, ZDHHC17, ZDHHC2, ZDHHC20, ZDHHC21, ZFP1, ZFPM1, ZFYVE28, ZGPAT, ZMPSTE24, ZMYM3, ZMYM4, ZNF12, ZNF132, ZNF184, ZNF19, ZNF207, ZNF35, ZNF354B, ZNF385B, ZNF391, ZNF41, ZNF415, ZNF432, ZNF484, ZNF512B, ZNF532, ZNF576, ZNF597, ZNF618, ZNF627, ZNF654, ZNF655, ZNF684, ZNF697, ZNF804A, ZNRF2, ZSCAN1, ZSWIM3, ZW10, ZYX
